Gene lists read by software from the paper's tables and supplementary files (Rummagene). Names were converted to human gene symbols, whatever the organism studied; row order is not kept.

Genes (158): THRSP, GABRE, EPCAM, DOCK11, SFRP1, CCDC3, LVRN, NRN1, FBLN5, NHERF1, SLC16A7, CA12, MAOA, MCAM, TRARG1, SRPX, MRAP, CHRDL1, IGF1, STC2, ADIPOQ, AGR2, S100B, ACSL1, GNAI1, ARHGAP20, AKR1C3, DMD, SLC19A3, OGN, MYB, P2RY14, ENPP5, VLDLR, ACVR1C, LEP, RAB25, THSD4, CIDEC, ABCA9, AKAP12, CAVIN2, GPAM, GNG2, HEPACAM, PDK4, PRG4, LGALS12, CNTFR, FABP4, PPP1R1A, KCNIP2, SPP1, TMEM37, DGAT2, ABCC9, NOVA1, ME1, PRLR, CD36, HBB, GYG2, RHOQ, ESRP1, PDZD2, RNF150, ABCA8, AQP7, CRHBP, ATP1A2, CLDN4, GPC3, CES1, AGR3, ADH1B, FHL1, PDE3B, MRAS, AKR1C1, PRSS8, TNMD, KLB, EBF1, NTRK2, CAV1, SLC38A1, NAT1, GLYAT, RBP4, NPR3, TBX15, ACACB, ECM2, FOXA1, DDR2, ITIH5, CFD, PFKFB1, SPX, GPD1, CPM, ABCA6, CRYAB, WASF3, PLIN1, SAA1, FZD4, MEST, PRELP, LYVE1, LPL, ACKR1, NNAT, FAXDC2, KRT18, GPX3, AGPAT2, CIDEA, NPNT, H3C7, MUC1, SVEP1, MGLL, ERBB3, MLXIPL, CLMP, FGF2, HSPB6, CDO1, RBP7, SPDEF, DEFB132, PGR, TIMP4, PLIN4, BMPR1B, CDH5, G0S2, LDB2, AKR1C2, CDH1, CPED1, GHR, CACHD1, PALMD, PPARG, AOC3, TSPAN1, ACO1, LIPE, ABCD2, ADAMTS5, MMD, SLC29A4, SPINT1, PCOLCE2, EGFL6, PYGL
Column: 41523_2023_590_MOESM10_ESM.xlsx-Clust2_vs_NTB-Unnamed_1
Caption: in Fig. 2c, highlighting differences in cell types present (Supplementary Fig. 4a–c, Supplementary Dataset **8**)  Supplementary Dataset 8

Genes (459): CDCA7L, DOCK11, CFD, GAS2L3, KIF18A, CCNA2, MX1, PRRX1, SLC19A3, ECM2, LRP8, COL6A1, ACKR1, ISLR, SERPINF1, SACK1D, GNPDA1, TTK, MS4A6A, LMO3, CIDEA, P2RY14, EBF1, SEMA6A, CNTFR, FGF2, GPSM2, PIK3R1, PLIN1, ABCA6, AURKB, COX7A1, AKR1B1, FABP4, KIF20A, SPARCL1, MCAM, H4C5, CDKN3, SLC7A5, HPCAL1, SLC38A1, ABCC9, PHLDA2, PLK1, ECT2, TRARG1, DIAPH3, PRG4, BAG2, ADGRF5, MTURN, SERPING1, P3H2, CDCA5, TPX2, F2RL1, NFE2L3, ID2, PTGER3, TGM2, AQP7, ATP13A2, EDIL3, GHR, AKR1C2, AFF3, DEPDC1, FOXM1, RGCC, CD14, SULF2, RDH11, CIT, POPDC3, TBX3, ADGRL4, ABCA9, MXRA5, LPL, FGF10, SFRP1, BUB1, TSHZ2, ANPEP, SMURF2, MSANTD3, MMP2, SAA1, CXCL16, TXNIP, PDE3B, CDA, ACTA2, PCK1, PTTG1, ABCC3, HS3ST3B1, PCDH18, KIF23, ARHGAP20, KANK1, GPAM, LAMA2, C12orf75, SLC16A3, AIF1, AKR1C1, NOSTRIN, SERINC2, TYMS, NPY1R, CD36, CYYR1, VWF, A2M, NID1, TACC3, OSBPL3, DEPP1, DMD, CDCP1, CD163, HLA-DRB1, PLAGL1, CLGN, HLA-DPA1, CDK2, PRELP, AXL, IFI27, SESN1, PPME1, RNASE1, TGFBR3, FHL1, COL3A1, CXCL12, FOSL1, KIAA0040, AGTR1, TMEM176B, TOP2A, ALCAM, MRAP, LPAR6, ADIPOQ, FMOD, EMCN, APCDD1, ZBTB16, TCF4, NCEH1, NSMF, TMEM154, NTRK2, PSAT1, CRYAB, HBB, MYO19, KCNQ5, TBX15, ABCA8, LAMA4, COL1A2, HJURP, CMTM7, PREX2, CLMP, CIDEC, BGN, CENPF, ITM2A, ARHGEF6, GLYAT, KIT, SERPINE1, ADGRG6, MEF2C, COL6A2, SHCBP1, TOMM34, CD34, S100B, LIPE, SPARC, CLDN4, NDRG2, ZEB2, HLA-DQA1, RAC2, NNAT, DCN, PLAAT5, CD22, PDK4, PFKFB3, KPNA2, SDC4, DGAT2, RBP4, KIFC1, SETBP1, C1QC, MRAS, UBE2T, GSDME, LYZ, FBLN5, ITIH5, DTL, S1PR1, CCDC3, DAGLB, KCNIP2, GASK1B, EXT1, KRT18, EPHA2, PHF19, EZH2, BTG2, CDH4, H2AC11, TAGLN, ACAT2, FBN1, IL1RAPL1, MXRA8, CDC20, TIMP4, PLPP4, ANGPTL2, SPANXB1, POSTN, NIBAN2, YARS1, PECAM1, TSC22D3, NEIL3, XRCC2, SPX, UHRF1, PLPP2, HEPACAM, SLC17A9, PPP1R12B, TGFB2, AOC3, TNFRSF12A, CXCL14, ITPR3, OGN, PLIN4, CCL2, LVRN, NDC1, RFLNB, RGS2, ERCC2, AURKA, CPA4, TUBA4A, PDGFRB, TMTC1, PLTP, SELENOP, LRP1, IGF1, ADORA2B, PALMD, CYB5A, RBP7, EFEMP2, NCAPG, PTGIS, NPR3, MAOA, MOCOS, RGS5, THRSP, FAXDC2, EGFL6, NRN1, NTM, PCOLCE2, CFH, VSTM4, GMFG, CDH5, MKI67, CDCA8, DKK1, COL6A3, LUM, RASGRF2, DLGAP5, SVEP1, ARHGAP11A, SLC7A1, CKS2, JPT1, SERPINB2, MAGEC2, HCLS1, STEAP4, SLC7A8, SSRP1, ELMO1, FOS, LEP, CCNB1, CD53, PORCN, EDNRA, IRAK3, ADAMTS1, SFRP2, ERG, CTSK, PTPRC, AKR1C3, CHEK1, TMEM97, DEFB132, KIF2C, FST, NOVA1, CPED1, PAQR5, LAIR1, ACSL1, SGO1, SLCO2B1, ANKRD1, RBPMS, APOD, MPEG1, JAM2, TBC1D2, NT5E, PPP1R1A, ACKR3, SLC37A2, DDR2, AR, COLEC12, RARRES2, PLAU, ABI3BP, SORBS1, AEBP1, C8orf34, CENPE, TNMD, TSPAN13, MGP, GYPC, ADH1B, GPD1, NDC80, MGAT4B, PDZRN3, ACACB, ITGA3, SLC2A1, PRKAR2B, COBLL1, ENC1, JCHAIN, THBS2, SEMA7A, PLEK2, LTF, FRMD5, PTPRB, ACVR1C, GCNT2, TMEM47, MELK, KIF14, FGD4, NCAPG2, LDB2, MMP1, CRHBP, IGFBP5, ETV5, FLT1, MFAP5, PFKFB1, ASPA, SLC35F2, FGL2, IER3, GPC3, HLA-DRA, ADAMTS5, CTPS1, DMKN, LYVE1, CLIC6, ANLN, TC2N, PPAT, CPM, OCIAD2, AKAP12, TBX5, ATP1A2, FZD4, PLXDC2, SLC29A4, IL18, MFAP4, ABCD2, C3, CDO1, CDC6, MTHFD1L, PRR11, GUCY1A1, FCER1G, C4orf46, RNF150, EGR1, GYG2, CHRDL1, SSX1, SLIT3, MRC1, LGALS12, FANCA, TMEM37, CES1, CTSS, TMT1A, C1S, HSPB6, GPR34, MBOAT7, H2BC14, E2F7, STMN1, ENG, H2AX, RHOB, CDK1, PDZD2, CLSTN2, GNG2, GPRC5A, AGRN, PLAC8, CCNB2, UCHL1, DDAH1, TSPAN5, SLC7A11
Column: 41523_2023_590_MOESM10_ESM.xlsx-Clust3_vs_NTB-Gene
Caption: in Fig. 2c, highlighting differences in cell types present (Supplementary Fig. 4a–c, Supplementary Dataset **8**)  Supplementary Dataset 8

Genes (354): NT5C1A, ARHGAP20, SLC16A7, TMEM37, TNNT1, GLIPR1, LIPE, ACVR1C, ANPEP, EBF1, CLCN1, DEFB132, SGCA, USP2, MYPN, PHTF2, MB, MYOZ3, HCFC1R1, HJV, TRIM55, PDLIM3, AKR1C1, IMPA2, ANKRD2, LRRC20, TACC2, ANKRD1, MSS51, SEMA6C, MYL3, ACTC1, JPH2, HSPB8, TUBA4A, AQP7, PACSIN3, LMOD2, RYR1, ASB5, EYA4, PPP2R3A, FSD2, MYH1, LGALS12, TCEA3, GOT1, CMYA5, FILIP1, S100B, TBC1D2B, COQ10A, FASN, ADAMTS5, ZNF117, PLN, ACTA1, PYGM, KCNIP2, GYG2, VGLL2, SCD, DYSF, PDE3B, PCOLCE2, PLCD4, TPM2, GPR34, LAPTM5, PPP1R14C, TMEM108, SLC7A2, MS4A6A, CDO1, FAT1, CPM, ASB11, HSD17B11, GPC3, ASB12, FABP3, LDB3, CACNB1, ARRDC2, CKMT2, CALB2, EGFL6, FGF2, TNNC2, RARRES2, AQP4, MEST, NR4A3, SCN4A, APOBEC2, LRRC2, DGAT2, CIDEC, MLLT11, GNG2, MYOT, PPP1R27, PITX2, RNF123, ASB15, ADH1B, C10orf71, CYB5A, LEP, HACD2, HOMER2, EFEMP1, PTGER3, CLCN4, TRARG1, CA3, TMOD1, COBLL1, TNFSF10, POPDC3, AGMAT, IDI2, NNAT, CISD1, GDNF, NEXN, KCNJ11, FBP2, LPL, PADI2, IL32, PLIN1, UCP3, MRAP, CACNA1S, MYL2, SVIL, TRDN, MYOZ2, TRIM63, MMD, DOCK11, BEST3, DDR2, MYL6B, MYO18B, TMEM233, ACTN3, SYNPO2L, STEAP2, TNNT3, PRKAB2, CLMP, TMEM182, AKAP6, ATP2A1, SLCO5A1, ENO3, TTN, ART3, LMO3, POPDC1, TECRL, ADSS1, PHKG1, KLHL31, TCAP, PGAM2, LRRC39, PEBP4, ATP1B4, CASTOR2, FABP4, PYGL, GLYAT, MYBPC1, RETREG1, SRPX, CD53, MYLK4, CLIC5, COX6A2, USP13, MAL2, RBM24, CXCL16, EPB41L4B, PPP1R3A, TSPAN6, ALPK3, CAMK2B, SAA1, RBP4, MYORG, SLC16A10, SH3RF2, CASQ1, FGF6, ANK1, MYL1, PHKA1, E2F8, ARPP21, ANO5, MYBPC2, LMO7, BIN1, MYL11, SCN1B, THRSP, GPAM, ADIPOQ, SLN, PKIA, PPP1R3B, DDIT4L, HSPB3, DUSP26, MYOM3, GOT2, ASB2, PRKCQ, FEM1A, WIPF3, TRIM54, SLC29A4, RBFOX1, ABLIM2, HRC, CSRP3, SPTB, LRRC30, MAPK12, MYOG, TNNI1, FHL3, NEURL1, TMEM38A, SLC29A2, KBTBD12, PTPRF, IER5, KLHL38, AGBL1, CLTCL1, XIRP2, NRAP, AKR1B1, OTUD1, GABRE, PRKAR2B, LSMEM1, EPM2A, COBL, SMCO1, S100A1, ALPK2, JPH1, PPDPFL, UNC45B, CNKSR1, GMPR, ABRA, USP28, STAC3, FBXO40, MYOM2, FLNC, MYOZ1, SMYD1, SFRP1, DNAJB5, CEP85, AOC3, C19orf47, MLIP, PLAAT1, KCNQ5, TMEM38B, EEF1A2, ACTN2, CRHBP, SMTNL1, PPARG, COX6A1, CACNG1, SLC19A3, MYF6, ASB4, FNDC5, SLC36A2, RHOBTB1, CHRNB1, PDE4D, MYOM1, P2RY14, C12orf75, SMTNL2, POPDC2, MGST1, CAV3, XIRP1, HOMER1, TNNC1, MYH7, RTN2, SRL, ABCD2, CORO6, NOS1, AMPD1, CCND1, PFKM, CD38, SLC20A2, NEB, GAMT, ADPRHL1, CHRNA1, PTPN13, MYO18A, DES, KCNJ12, MYLK2, PSTPIP2, PPP1R3C, CTNNA3, SHISA4, KLHL40, SYPL2, SRPK3, FITM1, NTRK2, LMOD3, PYGO1, SMPX, RXRG, CHRDL1, OBSCN, PRKAA2, CAVIN4, DENND2C, MYH2, HSPA2, ASB14, CKM, PRKAG3, JCHAIN, ADCY2, OSBPL6, DCUN1D2, DTNA, AGL, TNNI2
Column: 41523_2023_590_MOESM10_ESM.xlsx-Clust4_vs_NTB-Gene
Caption: in Fig. 2c, highlighting differences in cell types present (Supplementary Fig. 4a–c, Supplementary Dataset **8**)  Supplementary Dataset 8

Genes (546): SYTL2, AGR3, IGF1, GAS2L3, SAA1, DGAT2, SVEP1, IL1RAPL1, OTUD1, ABCC3, APOC1, DUSP26, SRPX, MYOZ2, CCNB1, H3C7, NTN4, ASB5, LTF, SFRP1, RGL1, CD22, LMOD3, GNAI1, ST14, NPNT, AQP7, CPB1, MUCL1, LMOD2, EFNA1, SLC7A11, LRRC39, F2RL2, AXL, OSTC, ADH1B, PDLIM3, NOVA1, ANKRD2, ABCC9, RARRES2, IQCK, RYR1, ETV5, DEPP1, ASB12, NDC80, HBB, HSPB8, MELK, STC2, NCAPG2, CKM, MYH7, EHF, PALMD, MYBPC2, HACD3, ALDH2, SLC37A2, GHR, PATJ, TPX2, MYO6, PPDPFL, AKR1C1, EMP3, MGLL, TCAP, SLIT3, KPNA2, OBSCN, TMEM182, CORO6, KLHL38, MFAP4, COX6A2, CD36, SLC1A5, ABRA, LIPE, FHL1, AGR2, ANXA3, TC2N, LGALS12, CALB2, PFKM, TMOD1, NFE2L3, THBS2, CENPE, MB, MPZL2, ALPK3, PLK1, SULF2, STAC3, MAL2, MCAM, GRPR, EVL, CDH11, ASB2, PKIA, EFEMP1, PHF19, F2RL1, CAVIN4, CHRDL1, CLDN4, ACO1, FN1, UCP3, FARP1, KRT18, ACTN3, ADIPOQ, BCAT1, PLAC8, AQP4, LCLAT1, DENND2C, APOBEC2, SLC17A9, FABP3, ASB11, PPME1, AP1M2, DDIT4L, TIMP4, DAGLB, PRSS8, ACVR1C, PLIN1, ECM2, TSPAN1, DHCR7, SLC7A2, CCNA2, THRSP, H2AC11, MXRA5, MFAP5, RASEF, PTGER3, ALDH3B2, ATP1A2, MYL11, TFAP2A, C4orf46, MRC1, NTRK2, TNNT1, F3, AKAP12, CAVIN2, NAT1, NT5E, CRABP2, BHLHE40, TRPS1, SLC7A1, NPC1, CST1, CASTOR2, MYBPC1, CKS2, MLIP, MACC1, MGP, SPDEF, CAPN8, TBX3, ABCA8, TRAM2, ABCA6, JAM2, TNNI1, MAGED2, AKAP6, HJV, GPD1, MYOM2, CDO1, SACK1D, MYPN, PAICS, CPA4, ITGA3, ITPR3, TPM2, G0S2, LUM, ERCC2, CERS6, ZNF107, FAM234B, AURKB, SERPING1, SLC36A2, P3H2, ACTA1, JPH1, CENPF, AOC3, STMN1, DNAJC12, NCAPG, CMTM7, CNTFR, ESR1, CDA, PCOLCE2, HJURP, AGPAT2, ARHGEF6, PRLR, MEST, SLC39A6, DEPDC1, KIF23, EGFL6, MAGEC2, SLC16A7, AKR1C2, MLPH, FZD4, POPDC1, FBXO40, GYG2, CCDC80, RAB25, DOCK11, FADS1, MAOA, BIN1, MYOT, MCFD2, UBE2T, ALCAM, MSS51, CDCA8, NCEH1, BMP4, EPB41L5, S1PR1, FLNC, TRDN, LEF1, CLMP, ADORA2B, TNNI2, CCNB2, MMP1, SSRP1, POSTN, TNMD, ANXA9, SERPINE1, TSPAN13, PLAU, EBF1, TXNRD1, CDK2, SLC19A3, PGAM2, PORCN, GARS1, HSPB6, PPP1R3A, EXT1, PLN, MYOM3, CACNB1, CES1, PPP2R1B, MYH2, TTK, MYOZ1, SLC7A5, CACNA1S, PADI2, LEP, FST, NECTIN3, COBLL1, GPR34, TYMS, FOXA1, PLIN4, H2AC8, DDAH1, LRP8, USP2, ENPP5, ZNF587, RBM24, PYGM, SLN, RBP4, PRNP, SEMA7A, SLC38A1, PI15, ENO3, PAQR5, EPPK1, CTHRC1, BNIPL, ATP13A2, TNNC1, XIRP2, TECRL, SEH1L, SRL, TGFB2, ACSL1, SIK2, SLC44A4, PGR, TGM2, XBP1, MUC1, FAXDC2, PNPLA2, TNNT3, SPP1, PRXL2A, DLG3, IRX3, ADSS1, MSMO1, MRAP, RETSAT, DKK1, SIAH2, TMEM154, PRELP, MMD, ERBB3, SLC35F2, ASB15, ATP1B4, FOSL1, VAV3, BGN, ELOVL6, MYB, ABCA12, ACAT2, MOCOS, HLA-DQA1, NPR3, EEIG1, PREX1, SPX, KLHL31, AURKA, SDC1, SORBS1, GPC3, SMURF2, MYLK2, PPARG, BUB1, VGLL2, RAB27B, ERBB4, SMYD1, EPCAM, LPL, MYF6, MYL3, LDB3, SSX1, MTURN, LYVE1, CA12, TMEM97, GABRE, KCNIP2, PPP1R1A, KIF20A, AGBL1, OGN, SIGMAR1, CFD, PPP1R27, FGF2, MYL2, CDC20, RAC2, NRAP, ANKRD1, NEXN, POPDC3, ARHGAP11A, YARS1, EZR, IER3, AFF3, PDZD2, RGS1, AMPD1, SPINT1, SCUBE2, LRRC2, ANK1, ABCD2, ADAMTS1, SEMA6C, GRHL2, C10orf71, EEF1A2, MKI67, MYL1, SLC1A2, NHERF1, ITIH5, NEB, PLAAT4, FBLN5, PARD6B, GPAM, SPANXB1, GREB1, FBP2, TTN, PRR11, SHROOM3, FOSB, S100B, MYOM1, SDC4, CSRP3, PHLDA1, EPB41L2, TUBA4A, SHMT2, TMEM37, PPIL1, TRARG1, AZGP1, SYPL2, CIDEC, ERP27, GFRA1, RBFOX1, PDE3B, CAV1, PSAT1, GNG2, TOP2A, PITX2, IL18, TFF1, ODC1, ANLN, CRYAB, ACACB, GLYAT, RTN2, CDH4, ADGRG6, FOXM1, RNASE1, DDR2, DHCR24, FGD3, PRKCQ, FOS, MYH1, SULF1, ELAPOR1, FADS2, TACSTD2, MRAS, FHL3, SLC2A1, ABCA9, SHISA4, DEFB132, GATA3, CXCL10, FKBP4, APOD, PDK4, TOX3, PTTG1, AKR1C3, PIP, RBP7, TMEM233, FABP4, CDH1, CPM, MGAT4B, TRIM63, DCBLD2, DSP, GCNT2, TMC5, CA3, THSD4, XIRP1, TNNC2, DLGAP5, SERPINA1, OLR1, TMEM38A, DMKN, ACSL5, LMO3, GALNT6, CDCP1, CASQ1, ACTN2, TBC1D9, ADGRF5, DES, CMYA5, LRP2, ESRP1, SLC43A3, ATP2A1, CIDEA, PEBP4, BMPR1B, PRKAR2B, CDCA7L, LRRC15, ASB14, CKMT2, PRG4, DIAPH3, PYGL, E2F7, NNAT, FITM1, CLIC5, SYNPO2L, CD9, ADGRL4, TBC1D2
Column: 41523_2023_590_MOESM9_ESM.xlsx-Sheet1-NAME
Caption: signature matrix derived from the whole expression profile of our peri-tumoral samples (Supplementary Dataset **7**)  Supplementary Dataset 7

Genes (471): LUM, CREB3L1, MYL12A, CRABP2, IP6K2, DDIT3, GLT8D2, RCN1, TMBIM4, CST3, TNXB, C3, BDKRB2, GAREM1, SEC62, PKM, TCF7L2, RAI14, NID1, HACD4, DPT, SMCO4, POSTN, HSPA1B, CDKN2C, TGFB1, PLAGL1, GULP1, CIRBP, ABCA10, ITGA5, P4HA2, RSRP1, SLC2A3, S100A16, PFN1, GPNMB, LMO7, RPL23, ITGBL1, ADH1C, PSMB9, PRRG3, SDC1, SMIM3, SPRY1, SFRP2, PTGDS, PLAUR, PHACTR2, PDGFD, PTN, OLFML3, EMP3, CRYBG3, IL1R1, CLDN15, RBP1, APOC1, EGR2, MTUS1, RUNX1T1, HDLBP, PLEKHH2, MUCL1, SCARA5, THYN1, IFNGR1, NICOL1, AGTRAP, INTS6, STRA6, CPQ, SFRP4, RBMX, SEMA5A, SH3BGRL3, OAF, P4HB, MATN2, EDNRB, FOS, CFD, STEAP1, ASPN, SRPX, SGK1, NREP, NNMT, ST13, TMEM176B, GAS7, DCN, FLNA, GALNT16, ISG15, CTSB, FGFR1, SOX4, NME4, PDGFRL, CCDC85B, CLIC4, ADAMTS2, LOX, ENO1, GSN, FUS, TPM4, RAB31, MME, GSTM5, RAMP1, PSAP, COL15A1, COL12A1, GSTM3, DNAJB1, APOL1, FXYD1, CHPF, NOX4, LHFPL2, PLP1, BEX3, PYCR1, FAP, GJB2, PTMS, CRYL1, ARHGAP24, C5orf46, FBXO32, HPSE2, RPL26, WARS1, FBLN1, NPPC, BST2, PERP, PDPN, TUBA1C, KLF4, THBS1, ALDH1A1, S100A10, VEGFD, SFRP1, ABCA8, ABCA6, FAH, COL6A6, PLAU, BMP4, CALU, BCAT1, PALLD, ARL6IP1, IGSF10, RARRES1, CELF2, MMP16, ADAMTS12, JAM2, RPS10, ITGA11, MAB21L1, HILPDA, ZYX, SLC16A3, ATP6V0D1, OSTC, MYLIP, ITM2A, ZFP36L2, RGS2, MAGED2, PLPP4, PRDX4, UBE2L6, TMEM45A, NRP2, PDLIM4, PDLIM5, LAP3, THY1, CCN5, OGN, FAM20A, SSR3, ZFHX4, SOD2, RUNX1, ATP5F1D, CD82, TMEM98, PDLIM7, MRPL41, TNFRSF12A, CERCAM, PTTG1IP, LGALS3, PRELID1, GREM1, CRABP1, LOXL2, IGFBP3, EGLN3, HM13, FN1, MFAP2, CIRSR, ANPEP, SEC61B, NPC2, RELN, STAT1, SLC40A1, MMP2, CCL5, PARP14, NR2F1, IFI44L, RAC1, CD74, CXCL1, ISLR, RSAD2, N4BP2L2, TCF4, ACTN1, ALDOA, ARRDC3, SELENOP, ENPP2, COL8A1, PGRMC1, CD24, HLA-C, GPC6, PHYHD1, PRCP, CAPN6, DDIT4, SH3PXD2B, RPS29, CNN2, MTCH1, ID2, SULF2, CNPY2, ARL4C, CAPZB, ZBTB20, RGMA, FMO1, MMP11, LIPA, VCAN, COL5A2, SERPINH1, GPM6B, LMAN1, ENPP6, IGFBP5, FXYD5, CD68, CKS1B, CXCL13, GLIPR1, ALX4, TCTN3, ANTXR1, EIF5A, MIF, PRKAR1A, DCX, OSR1, CXCL12, MFAP4, TCEAL7, TSPO, ADH1B, CCNL1, PGK1, GBP1, LMCD1, DPYSL3, PDGFRA, PLOD2, ADAMTS5, PCDH18, CPXM1, FOSB, HAPLN3, MMP14, RRBP1, MXRA5, COMP, SPON2, BGN, PLTP, HSPA1A, RPL31, CCDC80, CMTM3, CTHRC1, PMP22, COL1A1, CD81, PRSS23, CDKN1C, CCN1, HTRA1, PDIA3, FIBIN, GABARAP, SESN3, LAMC3, COL14A1, IL32, CD302, KLK1, PSME2, ADAM12, SLC26A5, ABCA9, LAPTM4A, AEBP1, KRT10, TNFSF13B, CST1, LAMA2, BNIP3, NRN1, IFITM1, MFAP5, TGFBR3, PODNL1, RASD1, RHOJ, FCGRT, LXN, BTG2, TAC1, CXCL9, LRRC17, CD55, RPS20, DIO2, HCFC1R1, PLPP3, GPC3, TPM1, LRP1, COLEC12, ENTPD1, ALDH9A1, CD34, ANGPTL1, CHD9, TAGLN, LAMB1, MRPS6, OLFML2A, ITM2C, SMPDL3A, SELENOM, LSP1, ADD3, BASP1, LTBP2, RPL38, TIMP3, PBX1, CXCL14, TNRC6B, EGR1, ANXA1, TYMP, UBB, PNISR, ARPC2, KDELR2, HEXA, FAIM2, SH3KBP1, INHBA, PGAM1, STEAP2, TSHZ2, LOXL1, BOC, SPOCK1, IFNGR2, AP2S1, WSB1, MYDGF, NTM, TGFB1I1, ENC1, TXNIP, MMP19, RARRES2, CLEC11A, SGCE, COL6A3, MEIS2, COL10A1, SDF4, PLP2, CHCHD10, NOVA1, FAM114A1, GADD45G, SERP1, COL11A1, MAF, YBX1, SPHK1, CYP20A1, MIS18BP1, DYNLT1, EIF4A2, ACP5, IGF2, COTL1, CAVIN1, DUSP1, MYH9, MXRA8, LDB2, CD99, PLIN2, LDHA, PLXDC1, LAMP5, DNAJC1, COL5A1, FBLN5, ANTXR2, GUK1, VKORC1, IGF1, FGF10, HLA-B, S100A11, FNDC1, CXCL11, CXCL10, DDAH2, ZFP36, FBN1, APOD, LRRC15, IGFBP6, NFIA, MAFB, IRF1, TPI1, THBS2, CA12, TPM2, PRNP, BICC1, EPSTI1, MTDH, TNN, DLK1, SULF1, GPX1
Column: 41523_2023_590_MOESM12_ESM.xlsx-Wu_signature-Gene
Caption: on triple-negative breast cancers (TNBCs) and by CIBERSORTx deconvolution (Supplementary Fig.s 5a–c, Supplementary Dataset **10**)  Supplementary Dataset 10

Genes (1226): CD52, CLDN4, RPL3, COL1A2, GHR, CXCL12, SLN, TRAT1, ST6GAL1, ISG15, PLAC8, ACTA1, MMRN2, MT1A, LAMA5, LUM, TPM2, FGF1, KRT16, OAS2, FCRL5, LSP1, CA2, STEAP4, CKB, BLNK, CD247, CENPW, TRO, ADAM33, ALOX5, GM2A, FST, ABCC2, GSN, GABRG2, CXCR2, PAPPA, KLRB1, LY6G6F, SOX4, SFRP4, MT1X, ENPP2, HOPX, CIMAP1B, DSG2, TNNT1, HCK, LY9, ACTA2, C19orf33, ANXA3, CDK1, MGAM, CDK2, C5AR1, TNFRSF17, ITGAM, CNRIP1, RHEX, CLEC12A, LYPD1, PCLAF, DIPK2B, SEMA3C, CSTB, HSD17B2, GAPT, NME2, MPL, TPD52, MAOA, SPINK6, PTGS1, CD300E, H1-5, GP1BA, EDIL3, EXOSC5, CRIM1, MZB1, ACVRL1, PVALB, SLC6A15, XBP1, HJV, KLRC4-KLRK1, DLL4, NPR3, COL6A2, GNG3, SMTNL2, GSTM5, DNM3, SPOCK3, MMP9, DLGAP5, ZAP70, C1QA, DPP4, LILRA5, TP63, PRSS23, BHLHE41, TCAP, GNG11, ELN, NCF2, MEIS1, RASGRP2, SPOCK2, CD160, EMCN, TNS4, AXL, DNER, POSTN, IL20RB, SACK1H, UTP4, GIMAP7, MX1, MEST, FBLIM1, PRDM15, VPREB1, MAL2, HENMT1, DOCK9, CXCR1, DPYSL3, MFSD12, PTPRCAP, MGP, CYP1B1, PLA2G2A, GZMA, SLC45A2, CCND1, CDCP1, CD22, TMEM119, SPN, MYF6, FSTL1, LGALS2, MYH1, KCNIP4, NCF1, VCAN, EML6, ADA, FGR, TFPI2, EREG, KANK2, GALNT12, JUP, SH3GL2, GFI1, HLA-DOA, LY86, PTPRB, OXTR, NES, APOE, FAM178B, OCIAD2, PERP, BMX, MAL, RTN1, TNNI2, C7, CD33, RAB37, TPBG, PRUNE2, FCER1A, SORBS2, CALD1, IGFBP3, G0S2, TNC, SPC25, DPPA4, GPM6A, ABCC4, PKIB, LAMA3, FPR1, CCL3, IL7R, CBLC, CPA4, CD79B, SSR4, APLN, ADAMDEC1, PYGM, SYTL1, ASB9, CYBB, UBE2C, ACACB, GYPB, SLC16A6, BEX2, PLIN1, CXCL2, CDH2, MYBPC2, TSPAN10, CPNE5, CFD, AHSP, IFI27, GPR183, TXK, IL18RAP, TNFSF18, COL14A1, SLC17A9, SACK1A, HACD3, S100A16, STON2, PAX8, PAMR1, MMP2, BMP6, HAVCR2, ADAMTS1, MRC1, WDR49, CDH18, TNNT3, ALDOC, PIK3IP1, CRYAB, BEX1, ATP8B4, FABP5, COL7A1, TBC1D16, MT1E, H2BC14, AKR1C1, SORL1, KRT6A, RACK1, PPP1R27, DHRS9, TPPP3, KRT6B, PTPRC, KDR, PDK4, MSR1, LMO7, CHIT1, CYSLTR2, HBA2, WNT5A, DLC1, ERG, CTSW, ICAM2, PF4, TACSTD2, OLFML3, SELL, VSTM1, PNOC, SERPINB1, SPARC, HBG2, DPT, TIMP3, VASN, SGCA, SRPX, CD19, MLLT3, ERBB3, FFAR2, MYLK, FCER2, MS4A1, PRG2, SLC4A10, TNNC1, RGL4, CYP4F3, MT3, SAA1, MYOM3, LTB, ELANE, APOBEC3C, LIPA, FHL2, LEF1, BEX3, VSIG4, IL10RA, CA3, LAD1, HBD, IL1A, CD74, PLPP3, KYNU, HMBS, PRDM1, PODXL, DNTT, GIMAP6, KLF1, FCGR2C, BANK1, CRHBP, ANGPT2, CD3D, COL3A1, GFPT2, CDH1, NEFM, CD38, CCR1, CDH3, DES, SERPINB2, H2AC13, LOX, NEDD4L, HHIP, MXRA5, GPR143, ITGA3, CTSS, CLDN7, MCAM, TM4SF18, IFI44L, SLAMF8, TEK, SOX15, SMPX, LRRC70, KRT14, CLCA2, SERPINF1, GBP4, C1QC, KCTD8, ARHGDIB, GJB2, FBN2, DMKN, PLK2, ZNF775, HDC, NELL2, RBP1, NUCB2, ACY3, TCL1A, CLEC1B, DSG3, LGALS3BP, PIM2, MYOT, CRISPLD2, SELENOK, PCSK9, CDO1, ZBED2, HBG1, PCK1, ELMOD1, HLA-DRA, ARHGAP29, SFRP1, MFAP2, S100A1, TYRP1, MYL1, GRAP2, RGS4, MMP25, SDS, SPOCK1, NDRG2, TRIM63, JCHAIN, CCL4, EGFL7, PLCH2, MAP3K8, MET, TREM2, PMEL, RASGRP1, PCP2, MLPH, RGS1, LTBP2, SLCO2B1, MPIG6B, NFE2, PRSS57, PLAAT4, IRF6, SERINC2, MYO18B, FKBP10, TM4SF19, IFIT1, CD226, KCNH2, TMEM91, NPM2, CDH11, EPHA2, ISLR, PDLIM3, EMILIN1, TNFRSF25, H2AC11, FABP3, SYVN1, TMEM132A, PLAT, NUSAP1, SYNGR1, CD5, CRABP2, CYTIP, IL2RB, SERPINH1, PLP1, AMIGO2, GP6, CD70, HLA-DMA, RGS18, LGALS3, BHLHA15, GYPA, MS4A7, MPEG1, SRL, MYBPC1, CD28, SEMA6B, SELENOM, ADD2, ENPP5, MFAP4, CHI3L1, MMP14, IGLL1, ANTXR1, MRC2, CTHRC1, IL13RA2, COL4A2, LDB2, ABCA6, SLC37A2, F3, DKK1, PILRA, MYO1F, CASQ1, STAC3, CAV1, LRRK2, HLA-DQA1, RHCE, IGFBP7, SPOCD1, SMOC2, PTK7, PTPRF, PCP4, AKAP19, COL23A1, CIDEC, COXFA4L2, TIE1, LAMC1, PF4V1, HSPG2, OSM, HSH2D, FCGR3A, RHAG, CALB1, QPRT, CDKN3, GNLY, SH2D1B, RND3, MXRA7, SLC19A3, HLA-DMB, BLK, H4C13, ITK, FPR3, IGSF6, KLRF1, SERPING1, TGFBI, COL12A1, FGF7, AOX1, FOXD1, GUCY1B1, MMP7, HAS1, FSTL3, KRT19, CLEC7A, LDB3, IGLL5, HGD, FCGR2A, RGS6, ITGB2, PTHLH, PXDN, HRC, RCAN3, LTBP1, FXYD3, FBLN5, SLC4A1, TNFRSF11B, MYO10, ELOVL7, COL8A1, CPA3, SOX10, F2RL2, EIF4EBP3, GAS6, CD84, CD24, MYL11, C1QB, GJB5, MMRN1, PPP1R3C, HK3, CD8B, TCEAL9, HBM, CCN2, ITGA2B, S100A12, THEMIS, BACE2, MDK, ACSS1, CYP27A1, CLMP, SNCG, CD244, DLG2, DDR2, TNFRSF10C, ITGAX, TMEM163, TSPAN7, PTGER3, SULF1, KEL, TMEM40, CCR7, CERKL, KRT79, OCA2, TNFRSF13C, ADAMTS5, ADRA2B, NRM, BCL2A1, PRRX1, TENT5C, SCG5, RGS2, FBN1, ECHDC3, RGS13, PSD3, HLA-DPA1, MTUS1, CMTM5, ATP1A2, PCDH18, ISG20, CD200, TOP6BL, LOXL2, PNMT, MYOZ1, LIPE, GUCY1A1, SYNPO2, CKMT2, COL4A1, DCBLD2, HGF, ADAM12, XIRP2, KCNE4, APOD, EPN3, AQP7, NDRG4, MME, HLA-DOB, ECSCR, RHOH, BCL11A, MUSTN1, S1PR5, TOP2A, PTPRR, MCM10, ADAMTSL1, CAMK4, FCAR, TUBB3, PENK, VCAM1, SLC24A2, TTN, KRT18, LAMB1, GATA1, S100A9, FCER1G, DKK3, GAD1, LST1, TPD52L1, DBNDD2, COX6A2, TCF7, P2RX5, NQO1, TUBA8, ATF7IP2, TNXB, MPO, CD37, TRARG1, AURKB, MYL2, ADTRP, CSTA, HSPA1B, TRIM29, CD68, HSD11B1, CD79A, HBZ, RASSF6, SPTB, CFP, FLNC, LAT2, ANKRD1, CDCA3, H3C7, NKG7, BAALC, CNN1, BGN, ITM2A, SDC3, CLDN10, ACAN, OMG, ITPR1, FRMD6, SAMSN1, TBX21, ITGA1, L1CAM, SLC24A5, CITED4, CD36, STOM, MYH7, H2AC18, FKBP11, CLEC2D, PDE10A, CAV2, SFN, BCL6B, CENPF, NNMT, PRSS21, MNDA, HPGDS, HJURP, LEP, NRCAM, COL1A1, SELENOT, GPR176, UCP3, ITGA11, CXCL3, FCN1, AJUBA, CCL5, SLC1A3, HOXA3, PMAIP1, SLC15A3, BTBD8, MS4A6A, SELENOP, CHPF, LRRC17, PGLYRP1, RBP4, FLT3, PPP1R1A, C1QTNF1, EPHB2, CKM, ITGB8, GLCCI1, TRAF3IP3, CLEC3B, NPL, CPE, CDH5, EPB42, SLC7A5, LPL, HSPB8, IGFBP4, AGRN, AOC3, TREML1, ATP1B1, SPON2, CD2, ITGA7, NRAP, RCN3, CCN1, ALAS2, TRIM54, CD69, PRKAR2B, LYVE1, DCT, ITIH5, FXYD6, TFPI, PPP1R1B, TGFBR3, H3C10, HLA-DRB1, KRT8, LAMA4, SERPINI1, CLDN11, TUBB2B, STMN2, DERL3, C3, NREP, RAPGEF5, FLT3LG, LOXL1, ABCG2, SNED1, IL33, KRT7, CYP4B1, COL6A3, LGALS7B, FBLN2, ACP5, PCOLCE, CD82, S100A8, CPXM1, PTTG1, STMN1, GZMH, CCNB1, NR1H3, ADIPOQ, ROBO4, CST7, TBX3, IGFBP5, A2M, FAP, PTX3, LRRN3, HYAL2, CAVIN1, PDGFRA, GRIA2, PRKCG, TXNDC5, PMEPA1, PLA2G7, MEF2B, LLPH, CLDN1, MYB, STAP1, KLRD1, CD163, ARL4C, SPP1, HLF, NKX6-2, MT1H, LAMB3, APOC1, LAMA1, P4HA2, TAL1, SELP, ATF3, PIWIL4, PSTPIP2, COL17A1, ICAM4, MYOM2, ABI3BP, CIDEA, PADI4, LOXL4, JAML, AIF1, PDLIM7, SELENBP1, CD3G, SLC39A4, SEC11C, MMP1, TPSAB1, ACSM3, H4C14, PROM1, YWHAH, IFI6, POU2AF1, ACRBP, CD3E, VNN2, COX7A1, MYL9, ACTN2, TSPAN2, H2BC3, RGS10, GFI1B, PKP3, HYAL3, FGFBP1, MREG, FUCA1, NID2, SCIMP, LAMC2, SPARCL1, NT5E, IFI30, NKX6-3, LYZ, NLRP3, ITM2C, ANXA8L1, CALCRL, MFAP5, UBE2T, GABRA1, FBP1, IGFBP2, EEF1A2, CD48, MYL4, NIBAN3, H2BC13, PAX3, VAMP8, CORO6, RPL18A, PLPP5, CA8, CPM, RPL36A-HNRNPH2, MDFI, LILRB4, PLSCR4, CDCA7, ERRFI1, C1R, COL6A1, COXFA4L3, LIME1, RETN, LRRN4, KLK5, RHOJ, HBQ1, H3C2, H3C6, GPNMB, RPS4Y1, GPD1, SLC12A8, SAMD3, S100Z, SERPINB5, MITF, PGF, VPREB3, NRK, GREM1, ANK1, LIF, TMC8, GZMB, ATP2A1, STC2, LXN, PDGFB, CAVIN3, PLS3, REC8, DCN, S100P, FCRL1, F13A1, PDGFRB, DSP, CD248, ADAMTS12, TWIST2, CYTL1, AREG, FAM43A, S100B, H4C15, CD83, GNG13, GYG2, TRIM2, SEZ6L, ENO3, PRF1, THBS2, PDE6G, FAIM2, BTK, AVPI1, MCF2L, AOAH, IL1B, NCAPH, DEPP1, SLC1A6, NME7, SERPINE1, LAPTM4B, CTSD, GMFG, FAT1, IL2RG, SLC11A1, PPP1R17, CD86, HAPLN1, TC2N, THBS1, CCL22, GPX3, LCK, AKAP12, KRT5, NTN4, MEI1, CD34, FABP4, COL5A2, SNX10, LGALSL, TUBB1, AQP9, RARRES2, CD14, TRPM1, FLT4, KIT, RASIP1, LZTS1, RAMP1, MYOM1, PITX1, GYPE, NEFH, MYCT1, IRF4, DCP1A, CD96, TMEM54, SPTA1, KCNN3, DAPP1, DIRAS3, GPRC5B, CTSH, GZMM, ZNF521, OBSCN, RHOD, TYR, CCNB2, ST8SIA6, PLOD2, UCP2, PLAAT3, CTSB, IL32, H3C8, TMEM200A, FGD5, RPL7, PLIN4, SDC1, ZBP1, CCL3L3, SLAMF7, TNNC2, IL24, ADGRG3, TGM2, ITGB3, GRID2, SLC2A1, TREM1, HACD1, HS3ST3A1, MB, EDNRB, KRT17, CLEC14A, LCP1, SNU13, CAPN3, FAM124B, MS4A3, FCGR3B, H3C3, KIRREL1, KLRG1, HPGD, HBA1, EAF2, ANKRD2, GJA1, AFAP1L1, IL1R2, HEMGN, UTP11, EDN1, CADM1, S100A14, FSCN1, S100A2, INHBA, LRP1, PLBD1, ITGB6, AMHR2, CA12, CSF3R, C20orf96, ARTN, HAL, ANXA8, HLA-DQB1, HAS2, FERMT1, SLC12A5, CPVL, CLU, SHISA2, CLDN5, DUSP4, ADA2, C1S, UCHL1, PRDX2, CTSK, NEB, DCDC2, CTSG, OGN, CD93, ARMH1, FGFBP2, BCL11B, APOBEC3A, FBLN1, QPCT, TAGLN, LAT, PRTN3, GJB3, SPINT1, ESM1, NEK2, S1PR1, MS4A4A, HLA-DRB5, HLA-DPB1, KLRK1, SORBS1, THY1, PLEK2, TM4SF1, TRDN, DIPK1B, FIBIN, CR1L, MT1G, TMEM176B, TRPC3, TPM1, SPINK2, RAB38, PIEZO2, SERPINE2, ACTG2, FN1, CCDC80, BAMBI, VWF, RAB27B, MYH2, CHN1, HBE1, DDR1, IGFBP6, ADH1B, CD27, HBB, PGAM2, OAS1, HES6, TYROBP, GPC6, TNFRSF6B, PROK2, RFESD, CMYA5, SLC1A4, MXRA8, ITGBL1, IGSF11, BMPER, GIMAP5, IL1RN, ASS1, FMN1, GCA, CP, GP9, PLEK, PPBP, ALDH1A3, NEFL, ABCB5, PLEKHA5, LY6G6D, COL5A1, STAB1, CCL2, CRYGD, C10orf90, ID1, CD8A, CAPG, SEL1L3, TNFRSF12A, CAVIN2, TNNI1, CD6, AZU1, FHL1, PIP5K1B, CDCA8, H2BC17, ADPRHL1, TMIGD2, SPNS3, CMTM2, EFEMP1, RYR1, AQP1, CD7, ST14, ITGB4, PTGIS, LAIR1, FPR2
Column: 41523_2023_590_MOESM7_ESM.xlsx-Signature_matrix-Gene_symbol
Caption: to identify significantly upregulated genes in each cluster compared to all other peri-tumoral samples (logFC>0.**5**)  Supplementary Dataset 5

Paper: PMC10589339 (part 2 of 2)
